Paper: PMC11019001
Source: Rummagene, which extracts columns of genes from supplementary tables. Genes are given as human symbols even where the study used another organism, and not in the table's order.

Column: fbioe-12-1347995.nxml-TABLE_1-Gene
Genes (33): COL11A1, LAMC1, LAMA4, COL2A1, COL6A1, EFEMP1, COL3A1, COL23A1, LAMB1, FN1, COL12A1, PDGFRA, FNDC3B, COL1A1, COL14A1, EDIL3, FGF2, COL16A1, COL6A2, COL5A1, COL4A6, PDGFRB, COL4A1, COL6A6, FNDC1, COL18A1, COL4A2, COL6A3, FNDC3A, COL5A2, COL1A2, LAMB2, COL15A1
